Paper: PMC11871733
Source: Rummagene, which extracts columns of genes from supplementary tables. Genes are given as human symbols even where the study used another organism, and not in the table's order.

Column: 40246_2025_723_MOESM2_ESM.xls-RQ_Del_Del_Ct-Unnamed_0; 40246_2025_723_MOESM2_ESM.xls-RQ_Del_Del_Ct-Unnamed_13
Genes (5): MT-ATP6, MT-ND1, MT-ND2, SLC25A4, TIMM29
